Paper: PMC10189422
Gene lists read by software from the paper's tables and supplementary files (Rummagene). Names were converted to human gene symbols, whatever the organism studied; row order is not kept.

Column: mco-18-06-02643.nxml--Target_antigens
Caption: which targets BCMA, is used to treat relapsed or refractory multiple myeloma (RRMM) (65). **Table I**  Approved antibody-drug conjugates for clinical use by U.S Food and Drug Association (17)CD33CD30CD22HER2CD79bTROP-2NECTIN-4BCMA
Genes (5): CD22 CD33 ERBB2 TNFRSF17 TNFRSF8
